Paper: PMC11192681
Gene lists read by software from the paper's tables and supplementary files (Rummagene). Names were converted to human gene symbols, whatever the organism studied; row order is not kept.

Column: 11033_2024_9703_MOESM1_ESM.xlsx-primer_information-Primer_information
Genes (6): BNC1 ZNF264 ZNF320 ZNF556 ZNF610 ZNF93

Column: 11033_2024_9703_MOESM1_ESM.xlsx-RNAseq_DEG-Unnamed_1
Genes (1128): ABCB1 ABCB4 ABCC2 ABCG2 ABHD12B ABHD4 ABLIM3 ABTB3 ACBD4 ACKR3 ACSBG1 ACTL8 ADA2 ADAM18 ADAMTS12 ADAMTS17 ADAMTS9 ADAMTSL1 ADAMTSL5 ADCY1 ADGRA2 ADGRG6 ADORA1 ADPRH ADPRHL1 ADRA2A AFAP1L1 AFF3 AGMO AK4 AKAP6 AKR1C1 AKT3 ALDH1L1 ALDH3A1 ALPG ALPP ALX4 AMBN AMIGO2 AMPD3 AMPH ANGPTL4 ANK1 ANKRD1 ANKRD34B ANKUB1 ANPEP AOC2 AOC3 AP1G2 APCDD1 APOBEC3C APOC1 APOE APOLD1 APPL2 AQP4 ARAP3 ARB2A ARC ARFGEF3 ARHGAP20 ARHGAP22 ARHGAP26 ARHGAP29 ARHGAP44 ARHGAP6 ARHGEF15 ARHGEF28 ARHGEF6 ARHGEF9 ARK2C ARNT2 ARRDC4 ARSJ ASH1L ASTN1 ATAD3B ATF7IP ATL1 ATP10A ATP2B4 AXL B4GALNT2 BACE1 BACE2 BACH2 BARX1 BCKDHB BCL11B BCL6B BCO1 BEND5 BMP7 BMP8B BNC1 BNIP3L BOK BRINP3 BRME1 BTG2 BTN3A1 BTN3A2 BTN3A3 C1QTNF1 C1QTNF6 C1R C1orf21 C1orf226 C1orf56 C2CD4A C2CD4B C2CD4C C5 C8orf34 CABYR CACNA1B CACNA1I CACNA2D1 CACNB4 CADM1 CALB1 CALD1 CAPN6 CARF CASP10 CATSPERG CBLB CCBE1 CCDC110 CCDC160 CCDC181 CCDC33 CCDC78 CCDC8 CCDC92 CCL2 CCL26 CCN1 CCN2 CCNG2 CCNJL CCPG1 CCR4 CCSER1 CD320 CD44 CDCP1 CDH23 CDK18 CDK5R2 CELF2 CENPVL3 CFAP20DC CFAP251 CFAP300 CFAP46 CFAP61 CFAP74 CFAP95 CGREF1 CHAC1 CHD3 CHFR CHI3L2 CHMP4C CHODL CHRDL1 CHRM3 CHST15 CHST2 CHST9 CILP2 CLDN1 CLDN23 CLDN6 CLEC4C CLEC4D CLGN CLMN CLMP CLSTN2 CLTRN CNGA3 CNR1 CNTNAP2 COL27A1 COL3A1 COL4A3 COL4A4 COL5A2 COL9A1 COL9A3 COLEC12 COLGALT2 COMMD5 CPE CPED1 CPM CRABP2 CREB3L4 CRIPTO CRIPTO3 CRISPLD2 CROCC CRYBG1 CRYGD CRYL1 CSGALNACT1 CSMD1 CSMD3 CSPG5 CSRNP3 CSRP1 CT45A1 CT45A10 CT45A5 CT45A6 CTCFL CTSL CUL9 CUX1 CX3CL1 CYP1A1 CYP1B1 CYP4V2 CYRIA DACH1 DACH2 DACT1 DAPK2 DAZL DCAF12L2 DCT DCX DDIT4 DDX25 DDX60 DEPP1 DEXI DHX34 DIABLO DISP1 DKK3 DLGAP3 DLK1 DLL4 DMRT1 DMRTA1 DMRTA2 DNAH3 DNAJB5 DNAJC15 DNAJC22 DNAJC25 DNER DNMT3L DPYSL3 DRAXIN DYSF EBF1 ECEL1 EDNRA EFEMP1 EGFL6 EGFR EGR2 ELMO1 EMC10 EMILIN2 EML2 EMP1 EMX2 ENPEP ENPP1 ENPP2 ENPP4 ENPP5 ENTHD1 ENTREP2 EOMES EPCAM EPDR1 EPHA3 EPHA7 EPHB1 ERBB2 ERBB4 ERMARD ERMN ERV3-1 ERVH48-1 ERVV-1 ERVV-2 ESR2 ESRP1 ESRRB ETV4 ETV5 ETV7 EVA1A EYA2 EYS FAM124B FAM131B FAM131C FAM149A FAM151A FAM153A FAM163A FAM20C FAM43B FAM50B FASTKD2 FAT1 FAT3 FAT4 FBXL8 FBXO17 FBXO25 FBXO27 FCGRT FCSK FEZF1 FGF19 FGF4 FGFR2 FHDC1 FHIT FLRT2 FMN1 FMN2 FMNL2 FMO5 FOSL2 FOXA3 FOXC2 FOXE1 FOXF1 FOXG1 FOXP2 FRMD3 FSIP2 FSTL4 FTCD FUT4 FUT9 FXYD4 FXYD6 FZD10 GAA GABBR2 GABRB2 GABRQ GADD45G GADL1 GALNT14 GALNT18 GALNT5 GAP43 GARIN1B GAS6 GAS7 GASK1B GBP2 GCNT3 GDF3 GDF6 GGACT GJB7 GLB1L GLIS3 GLP1R GLRA2 GLRB GNAO1 GNAZ GNG4 GPALPP1 GPC1 GPM6A GPR101 GPR12 GPR156 GPR161 GPR3 GPRC5C GPRIN1 GPSM2 GRAMD1B GREM2 GRIA2 GRID1 GRID2 GRIK2 GRIN1 GRM8 GSTA4 GSTM3 GUCY1A2 GXYLT2 H1-3 H2AC21 H2AC6 H2BC11 H2BC12 H2BC3 H3C13 H3C3 H3C6 H4C9 H6PD HACD4 HAND1 HCLS1 HCN2 HDAC4 HES1 HES2 HEYL HHAT HIVEP3 HLA-B HLA-C HMCN1 HMSD HNMT HOOK1 HORMAD1 HORMAD2 HOXB9 HOXC11 HOXC4 HOXC9 HOXD10 HOXD11 HS3ST3A1 HSD17B14 HSD17B8 HSPG2 HTR6 HTR7 HTRA1 HTRA3 HUNK IAH1 ICAM1 ID4 IDH2 IFI16 IFI27 IFI27L2 IFIH1 IFT140 IFTAP IGF2 IGFBP5 IGFBPL1 IGIP IGSF1 IGSF9 IGSF9B IKZF3 IL12RB2 IL1RAP IL20RB IL34 IMMP2L INSM1 INSYN2B IPCEF1 IPPK IQGAP3 IRF2 IRF8 IRGM IRS4 IRX2 IRX3 ITGB4 ITGB8 ITM2A ITPR2 ITPRIPL1 IZUMO2 JADE2 JAM2 JCAD JPH3 JUN KCNAB2 KCNC1 KCNC3 KCND3 KCNF1 KCNH5 KCNK9 KCNN3 KCTD18 KDF1 KDM4E KIAA0040 KIAA1210 KIF17 KIF26B KIF5A KLF8 KLHDC8A KLHL29 KNG1 KRCC1 KRT10 KRT8 L1TD1 LAMA2 LAMB2 LARGE2 LBH LBX1 LCP1 LGALS12 LGMN LGR6 LGSN LHX9 LIG4 LIMCH1 LIMS2 LIN28A LMO2 LMTK1 LNP1 LOXL2 LPAR6 LPL LRAT LRATD1 LRATD2 LRFN5 LRP2BP LRRC23 LRRC27 LRRC3 LRRC31 LRRC32 LRRC3B LRRC4B LRRC7 LRRN3 LSAMP LY75 LYPD1 LYRM9 LZTS1 MAF MAFA MAGEB2 MAGEH1 MAGI2 MAL2 MAMDC2 MAML2 MAMLD1 MAP2 MAPK4 MCTP2 MEI4 MFAP2 MGAT5B MGLL MICAL2 MINDY1 MKX MLF1 MMD MME MN1 MNMIP1 MOCOS MOCS1 MOSPD1 MPPED2 MPZL3 MR1 MRAP2 MRPL24 MS4A12 MSLN MSRA MSRB2 MTHFS MTMR11 MTUS2 MXD3 MXRA5 MYH14 MYLK MYRIP NAAA NACAD NANOS1 NAP1L2 NAV2 NAV3 NBEA NCAM2 NCAN NCCRP1 NCF2 NDRG1 NDUFS2 NEDD9 NEFL NELL1 NELL2 NFATC2 NFIB NFIX NIBAN1 NINL NIPAL4 NIPSNAP3B NKX1-2 NKX2-1 NKX2-4 NKX3-1 NLGN4X NLRC4 NLRP2 NLRP7 NMNAT3 NOG NOTUM NPSR1 NPTX2 NR4A3 NRG4 NRP1 NRXN3 NTN1 NTN4 NTRK2 NUDT19 NUDT7 NUDT8 NUTM1 NWD2 NXT2 NYNRIN OAS2 OGDHL OLFML3 OLIG1 OMG OPLAH OPRK1 OR2B6 OSBPL5 OSR1 PABIR3 PABPC1L2B PAK3 PAM PAN2 PANX2 PARD3B PAX6 PAX8 PBXIP1 PCDH11X PCDH19 PCDHA10 PCDHA11 PCDHA12 PCDHA7 PCDHAC2 PCDHB12 PCDHB15 PCDHB16 PCDHB3 PCDHB4 PCDHB5 PCDHB6 PCDHGA1 PCDHGA10 PCDHGA11 PCDHGA12 PCDHGA3 PCDHGA4 PCDHGB1 PCDHGB5 PCDHGB6 PCDHGB7 PCIF1 PCSK5 PCSK9 PCTP PCYOX1L PDCD4 PDE10A PDE11A PDE4B PDE4D PDE8B PDE9A PDGFRA PDK1 PEX5L PGM5 PHLDA3 PHOSPHO1 PHOX2A PI15 PI4K2B PID1 PIERCE2 PIPOX PITX2 PLA2G3 PLA2G4A PLAAT5 PLAC1 PLAT PLCB4 PLCXD1 PLD5 PLPP2 PLPP3 PLPP4 PLXNC1 PNMA6A PODXL POF1B POLI POLR3GL POU3F1 PPARGC1A PPFIA2 PPFIA4 PPFIBP2 PPP1R13L PPP1R3C PPP1R3F PPP2R2B PPP2R2C PRAME PRDM16 PRDM5 PREX1 PRIMPOL PRKAA2 PRKCB PRKG1 PRKN PROC PROCR PRODH PRRT2 PRRT4 PRRX1 PRSS23 PRTG PSMB8 PSMB9 PSORS1C2 PSTK PTGER3 PTGES PTGR1 PTK2B PTP4A3 PTPN18 PTPN3 PTPRE PTPRN2 PTPRZ1 PWWP3B PXDN RAB34 RAB36 RAB38 RAI2 RASAL3 RASGRP1 RASL10A RASSF5 RBMS3 RFTN1 RGS5 RGS7BP RHBDL3 RIMKLA RIN2 RINL RIPK4 RNASEL RND3 RNF128 ROBO2 RORB RPP40 RPRML RPS6KA6 RRS1 RTN1 RUNDC3A RUNDC3B RUNX1T1 S100A11 S100A4 S100A6 SAMD12 SATL1 SCG2 SCN4B SCN9A SCUBE2 SDK1 SDSL SEL1L3 SEMA3G SEMA4A SEMA5B SEMA6D SERPINE2 SERPINF1 SERTAD4 SETDB1 SFRP1 SFRP5 SH2D4A SH2D5 SH3RF3 SHANK2 SHE SHISA2 SHPK SIRPA SIX2 SLC16A12 SLC17A5 SLC1A1 SLC1A6 SLC22A2 SLC25A45 SLC2A12 SLC2A5 SLC30A6 SLC37A1 SLC43A3 SLC44A5 SLC52A3 SLC5A12 SLC5A5 SLC6A16 SLC7A10 SLC7A8 SLFN11 SLFN13 SLFN5 SLIT3 SLITRK3 SLITRK4 SMIM10 SMIM10L2B SMIM14 SMIM43 SNAI2 SNAPIN SNX19 SOX5 SOX8 SPACA6 SPARC SPAST SPATA18 SPATA20 SPATA31H1 SPATA6 SPG11 SPOCK1 SPOCK2 SPOCK3 SPRY3 SPRY4 SRGAP3 SSX5 ST18 ST6GAL2 ST6GALNAC3 ST6GALNAC5 ST8SIA2 STAG3 STARD13 STC1 STK32B STXBP5L SULF2 SUMF2 SUN3 SUSD5 SVIL SYCP2 SYN2 SYNE1 SYNE3 SYNM SYTL3 TAF13 TAFA2 TAFA4 TAFA5 TAL1 TAP1 TBX10 TBX18 TCAF2 TCEAL8 TCEAL9 TCEANC TCP11L2 TDRD12 TDRD7 TEC TEF TENM1 TENM2 TENM4 TENT5D TEX10 TEX11 TEX14 TEX19 TFPI2 THBS1 THBS4 THEMIS THSD4 THSD7A THSD7B TIAM1 TIGD1 TJP3 TKTL1 TLL1 TLR1 TLX3 TM4SF1 TMC1 TMC5 TMCC2 TMEM108 TMEM132E TMEM150A TMEM170B TMEM200B TMEM220 TMEM234 TMEM255B TMOD2 TMT1B TMTC4 TNFAIP6 TNFRSF1B TNFSF4 TNIK TNMD TNR TNS1 TOX TOX2 TOX3 TP73 TPM2 TPO TRANK1 TRAPPC11 TRAPPC9 TRHDE TRIB2 TRIM54 TRIM60 TRIM68 TRIM71 TRIM75 TRIML2 TRMT61A TRPA1 TRPC4 TRPM3 TSHZ3 TSPAN10 TSPAN12 TSPAN18 TSPAN7 TTC14 TTC23 TTC9 TTLL1 TUBA1A TUNAR TWIST2 TXNIP UACA UCP1 UGT3A2 UGT8 UNC5B UNC79 UPP1 USP2 UTF1 VAMP4 VAV3 VCAM1 VCF2 VENTX VGLL2 VGLL3 VIT VPS9D1 VSIG2 VSNL1 VSTM4 VWC2 WDR17 WDR72 WIPF1 WNT16 WNT3 WSCD1 WWC3 WWOX YIPF4 YPEL1 ZBTB20 ZBTB41 ZBTB43 ZC3H12B ZC3H6 ZC4H2 ZFP42 ZFR2 ZIK1 ZKSCAN1 ZMAT1 ZNF138 ZNF141 ZNF208 ZNF221 ZNF25 ZNF257 ZNF264 ZNF268 ZNF283 ZNF320 ZNF347 ZNF354C ZNF385B ZNF385C ZNF385D ZNF404 ZNF416 ZNF423 ZNF430 ZNF433 ZNF439 ZNF440 ZNF442 ZNF469 ZNF470 ZNF471 ZNF483 ZNF485 ZNF486 ZNF488 ZNF491 ZNF517 ZNF518B ZNF525 ZNF536 ZNF540 ZNF556 ZNF559 ZNF560 ZNF568 ZNF571 ZNF572 ZNF578 ZNF583 ZNF586 ZNF594 ZNF606 ZNF610 ZNF626 ZNF66 ZNF660 ZNF667 ZNF676 ZNF677 ZNF679 ZNF69 ZNF701 ZNF714 ZNF722 ZNF723 ZNF727 ZNF728 ZNF729 ZNF735 ZNF763 ZNF778 ZNF780B ZNF804A ZNF814 ZNF844 ZNF85 ZNF862 ZNF878 ZNF880 ZNF90 ZNF93 ZNF98 ZNF99 ZSCAN18 ZSCAN5A ZSWIM5

Column: 11033_2024_9703_MOESM1_ESM.xlsx-ZFP_genes_expression_vs_methyla-Relationship_between_C2H2-ZNF_gene_expression_and_DNA_methylation
Genes (728): ADNP2 AEBP2 ANKZF1 ATMIN BCL11A BCL11B BCL6 BCL6B BNC1 BNC2 CASZ1 CHAMP1 CTCF CTCFL E4F1 EGR1 EGR2 EGR3 EGR4 FEZF1 FEZF2 FIZ1 GFI1 GFI1B GLI1 GLI2 GLI3 GLI4 GLIS1 GLIS2 GLIS3 GTF3A GZF1 HIC1 HIC2 HINFP HIVEP1 HIVEP2 HIVEP3 IKZF1 IKZF2 IKZF3 IKZF4 IKZF5 INSM2 JAZF1 KLF1 KLF10 KLF11 KLF12 KLF13 KLF14 KLF15 KLF16 KLF17 KLF2 KLF3 KLF4 KLF5 KLF6 KLF7 KLF8 KLF9 MAZ MECOM MYNN MZF1 NOAZFP OSR1 OSR2 OVOL1 OVOL2 OVOL3 PATZ1 PEG3 PLAG1 PLAGL1 PLAGL2 PRDM1 PRDM10 PRDM12 PRDM14 PRDM15 PRDM16 PRDM4 PRDM5 PRDM6 PRDM7 PRDM9 RBAK REPIN1 RLF RREB1 SALL1 SALL2 SALL3 SALL4 SCAPER SCRT1 SCRT2 SNAI1 SNAI2 SNAI3 SP1 SP2 SP3 SP4 SP5 SP6 SP7 SP8 SP9 SUZ12 TRPS1 TSHZ1 TSHZ2 TSHZ3 VEZF1 WIZ WT1 YY1 YY2 ZBTB1 ZBTB10 ZBTB11 ZBTB12 ZBTB14 ZBTB16 ZBTB17 ZBTB18 ZBTB2 ZBTB20 ZBTB21 ZBTB22 ZBTB24 ZBTB25 ZBTB26 ZBTB3 ZBTB32 ZBTB33 ZBTB34 ZBTB35 ZBTB37 ZBTB38 ZBTB39 ZBTB4 ZBTB40 ZBTB41 ZBTB42 ZBTB43 ZBTB44 ZBTB45 ZBTB46 ZBTB47 ZBTB48 ZBTB49 ZBTB5 ZBTB6 ZBTB7A ZBTB7B ZBTB7C ZBTB8A ZBTB8B ZBTB9 ZEB1 ZEB2 ZFAT ZFHX2 ZFHX3 ZFHX4 ZFP1 ZFP14 ZFP2 ZFP28 ZFP3 ZFP30 ZFP37 ZFP41 ZFP42 ZFP57 ZFP62 ZFP64 ZFP69 ZFP69B ZFP82 ZFP90 ZFP91 ZFP92 ZFPM1 ZFPM2 ZFTA ZFX ZFY ZHX1 ZHX2 ZHX3 ZIC1 ZIC2 ZIC3 ZIC4 ZIC5 ZIK1 ZIM2 ZIM3 ZKSCAN1 ZKSCAN2 ZKSCAN3 ZKSCAN4 ZKSCAN5 ZKSCAN7 ZKSCAN8 ZNF10 ZNF100 ZNF101 ZNF106 ZNF107 ZNF112 ZNF114 ZNF117 ZNF12 ZNF121 ZNF124 ZNF132 ZNF133 ZNF134 ZNF135 ZNF136 ZNF138 ZNF14 ZNF140 ZNF141 ZNF142 ZNF143 ZNF146 ZNF148 ZNF154 ZNF155 ZNF157 ZNF16 ZNF160 ZNF165 ZNF169 ZNF17 ZNF174 ZNF175 ZNF177 ZNF18 ZNF180 ZNF181 ZNF182 ZNF184 ZNF189 ZNF19 ZNF195 ZNF197 ZNF2 ZNF20 ZNF200 ZNF202 ZNF205 ZNF207 ZNF208 ZNF211 ZNF212 ZNF213 ZNF214 ZNF215 ZNF217 ZNF219 ZNF22 ZNF221 ZNF222 ZNF223 ZNF224 ZNF225 ZNF226 ZNF227 ZNF229 ZNF23 ZNF230 ZNF232 ZNF233 ZNF234 ZNF235 ZNF236 ZNF239 ZNF24 ZNF248 ZNF25 ZNF250 ZNF251 ZNF253 ZNF254 ZNF256 ZNF257 ZNF26 ZNF260 ZNF263 ZNF264 ZNF266 ZNF267 ZNF268 ZNF273 ZNF274 ZNF275 ZNF276 ZNF277 ZNF28 ZNF280A ZNF280B ZNF280C ZNF280D ZNF281 ZNF282 ZNF283 ZNF284 ZNF285 ZNF286A ZNF287 ZNF292 ZNF296 ZNF3 ZNF30 ZNF300 ZNF302 ZNF304 ZNF311 ZNF316 ZNF317 ZNF318 ZNF319 ZNF32 ZNF320 ZNF322 ZNF324 ZNF324B ZNF326 ZNF329 ZNF331 ZNF333 ZNF334 ZNF335 ZNF337 ZNF33A ZNF33B ZNF34 ZNF341 ZNF343 ZNF345 ZNF347 ZNF35 ZNF350 ZNF354A ZNF354B ZNF354C ZNF358 ZNF362 ZNF365 ZNF366 ZNF367 ZNF37A ZNF382 ZNF383 ZNF384 ZNF391 ZNF394 ZNF395 ZNF396 ZNF397 ZNF398 ZNF404 ZNF407 ZNF408 ZNF41 ZNF410 ZNF414 ZNF415 ZNF416 ZNF417 ZNF418 ZNF419 ZNF420 ZNF423 ZNF425 ZNF426 ZNF428 ZNF429 ZNF43 ZNF430 ZNF431 ZNF432 ZNF433 ZNF436 ZNF438 ZNF439 ZNF44 ZNF440 ZNF441 ZNF442 ZNF443 ZNF444 ZNF445 ZNF446 ZNF449 ZNF45 ZNF451 ZNF454 ZNF460 ZNF461 ZNF462 ZNF467 ZNF468 ZNF469 ZNF470 ZNF471 ZNF473 ZNF474 ZNF479 ZNF48 ZNF480 ZNF483 ZNF484 ZNF485 ZNF486 ZNF487 ZNF488 ZNF490 ZNF491 ZNF492 ZNF493 ZNF496 ZNF497 ZNF500 ZNF501 ZNF502 ZNF503 ZNF506 ZNF507 ZNF510 ZNF511 ZNF512 ZNF512B ZNF513 ZNF514 ZNF516 ZNF517 ZNF518A ZNF518B ZNF519 ZNF521 ZNF524 ZNF525 ZNF526 ZNF527 ZNF528 ZNF529 ZNF530 ZNF532 ZNF534 ZNF536 ZNF540 ZNF541 ZNF543 ZNF544 ZNF546 ZNF547 ZNF548 ZNF549 ZNF550 ZNF551 ZNF552 ZNF554 ZNF555 ZNF556 ZNF557 ZNF558 ZNF559 ZNF560 ZNF561 ZNF562 ZNF563 ZNF564 ZNF565 ZNF566 ZNF567 ZNF568 ZNF569 ZNF57 ZNF570 ZNF571 ZNF572 ZNF573 ZNF574 ZNF575 ZNF576 ZNF577 ZNF578 ZNF579 ZNF580 ZNF581 ZNF582 ZNF583 ZNF584 ZNF585A ZNF585B ZNF586 ZNF587 ZNF587B ZNF589 ZNF592 ZNF593 ZNF594 ZNF595 ZNF596 ZNF597 ZNF598 ZNF599 ZNF600 ZNF605 ZNF606 ZNF607 ZNF608 ZNF609 ZNF610 ZNF611 ZNF613 ZNF614 ZNF615 ZNF616 ZNF618 ZNF619 ZNF620 ZNF621 ZNF623 ZNF624 ZNF625 ZNF626 ZNF627 ZNF628 ZNF629 ZNF630 ZNF639 ZNF641 ZNF644 ZNF646 ZNF648 ZNF649 ZNF652 ZNF653 ZNF654 ZNF655 ZNF658 ZNF66 ZNF660 ZNF662 ZNF664 ZNF665 ZNF667 ZNF668 ZNF669 ZNF670 ZNF671 ZNF672 ZNF674 ZNF675 ZNF676 ZNF677 ZNF678 ZNF679 ZNF680 ZNF681 ZNF682 ZNF683 ZNF684 ZNF687 ZNF688 ZNF689 ZNF69 ZNF691 ZNF692 ZNF695 ZNF696 ZNF697 ZNF699 ZNF7 ZNF70 ZNF700 ZNF701 ZNF703 ZNF704 ZNF705A ZNF705B ZNF705D ZNF705G ZNF707 ZNF708 ZNF709 ZNF71 ZNF710 ZNF711 ZNF713 ZNF714 ZNF716 ZNF717 ZNF718 ZNF721 ZNF722 ZNF723 ZNF724 ZNF726 ZNF727 ZNF728 ZNF729 ZNF730 ZNF732 ZNF735 ZNF736 ZNF737 ZNF74 ZNF740 ZNF746 ZNF747 ZNF749 ZNF75A ZNF75D ZNF76 ZNF761 ZNF763 ZNF764 ZNF765 ZNF766 ZNF768 ZNF77 ZNF770 ZNF771 ZNF772 ZNF773 ZNF774 ZNF775 ZNF776 ZNF777 ZNF778 ZNF780A ZNF780B ZNF782 ZNF783 ZNF784 ZNF785 ZNF786 ZNF787 ZNF789 ZNF79 ZNF790 ZNF791 ZNF792 ZNF793 ZNF799 ZNF8 ZNF80 ZNF800 ZNF804A ZNF804B ZNF805 ZNF808 ZNF81 ZNF813 ZNF814 ZNF816 ZNF821 ZNF823 ZNF827 ZNF829 ZNF83 ZNF831 ZNF835 ZNF836 ZNF837 ZNF84 ZNF841 ZNF843 ZNF844 ZNF845 ZNF846 ZNF85 ZNF850 ZNF852 ZNF853 ZNF860 ZNF862 ZNF865 ZNF875 ZNF878 ZNF879 ZNF880 ZNF883 ZNF888 ZNF891 ZNF90 ZNF91 ZNF92 ZNF93 ZNF98 ZNF99 ZSCAN1 ZSCAN10 ZSCAN12 ZSCAN16 ZSCAN18 ZSCAN2 ZSCAN20 ZSCAN21 ZSCAN22 ZSCAN23 ZSCAN25 ZSCAN26 ZSCAN29 ZSCAN30 ZSCAN31 ZSCAN32 ZSCAN4 ZSCAN5A ZSCAN5B ZSCAN5C ZSCAN9 ZUP1 ZXDA ZXDB ZXDC

Column: 11033_2024_9703_MOESM1_ESM.xlsx-ZFP_genes_expression_vs_methyla-Unnamed_10
Genes (221): BCL11B BNC1 BNC2 CASZ1 CTCFL E4F1 EGR1 EGR2 EGR3 EGR4 FEZF2 GFI1 GFI1B GLI4 GLIS1 GLIS3 HIC2 HIVEP2 HIVEP3 IKZF1 INSM2 KLF1 KLF11 KLF14 KLF15 KLF16 KLF2 PRDM1 PRDM12 PRDM14 PRDM16 PRDM5 PRDM6 SALL4 SCRT1 SCRT2 SP5 SP6 TSHZ2 TSHZ3 WIZ ZBTB11 ZBTB16 ZBTB40 ZBTB43 ZBTB45 ZBTB46 ZBTB7C ZFHX3 ZFP2 ZFP62 ZFP64 ZFPM1 ZFTA ZHX3 ZIC1 ZIC4 ZIC5 ZIM2 ZKSCAN5 ZKSCAN7 ZNF107 ZNF112 ZNF114 ZNF117 ZNF135 ZNF138 ZNF141 ZNF155 ZNF169 ZNF180 ZNF195 ZNF208 ZNF213 ZNF219 ZNF223 ZNF23 ZNF232 ZNF234 ZNF250 ZNF253 ZNF257 ZNF26 ZNF260 ZNF263 ZNF264 ZNF284 ZNF292 ZNF30 ZNF304 ZNF317 ZNF320 ZNF329 ZNF331 ZNF347 ZNF350 ZNF354A ZNF354C ZNF365 ZNF366 ZNF383 ZNF398 ZNF414 ZNF415 ZNF418 ZNF420 ZNF423 ZNF43 ZNF439 ZNF44 ZNF442 ZNF444 ZNF454 ZNF462 ZNF467 ZNF468 ZNF469 ZNF471 ZNF480 ZNF486 ZNF487 ZNF488 ZNF491 ZNF492 ZNF512B ZNF513 ZNF514 ZNF518B ZNF521 ZNF525 ZNF529 ZNF534 ZNF536 ZNF541 ZNF544 ZNF550 ZNF554 ZNF556 ZNF560 ZNF567 ZNF568 ZNF57 ZNF574 ZNF575 ZNF577 ZNF578 ZNF581 ZNF584 ZNF586 ZNF599 ZNF600 ZNF606 ZNF610 ZNF624 ZNF626 ZNF630 ZNF648 ZNF662 ZNF665 ZNF667 ZNF677 ZNF679 ZNF683 ZNF69 ZNF695 ZNF697 ZNF699 ZNF7 ZNF701 ZNF703 ZNF710 ZNF716 ZNF717 ZNF722 ZNF723 ZNF727 ZNF730 ZNF732 ZNF735 ZNF737 ZNF75A ZNF763 ZNF77 ZNF774 ZNF775 ZNF778 ZNF782 ZNF786 ZNF790 ZNF791 ZNF793 ZNF808 ZNF81 ZNF814 ZNF823 ZNF829 ZNF83 ZNF831 ZNF835 ZNF843 ZNF844 ZNF846 ZNF850 ZNF852 ZNF860 ZNF875 ZNF878 ZNF879 ZNF891 ZNF90 ZNF91 ZNF93 ZNF98 ZNF99 ZSCAN1 ZSCAN12 ZSCAN18 ZSCAN22 ZSCAN4 ZSCAN5B ZXDB

Column: 11033_2024_9703_MOESM1_ESM.xlsx-ZFP_genes_expression_vs_methyla-Unnamed_14
Genes (49): BNC2 EGR1 FEZF2 GLI4 HIC2 IKZF1 KLF1 KLF15 KLF16 PRDM1 PRDM14 SALL4 ZFP2 ZFP62 ZIC1 ZIC4 ZKSCAN7 ZNF135 ZNF213 ZNF223 ZNF232 ZNF365 ZNF415 ZNF418 ZNF444 ZNF454 ZNF467 ZNF514 ZNF521 ZNF534 ZNF536 ZNF560 ZNF574 ZNF575 ZNF581 ZNF624 ZNF630 ZNF648 ZNF662 ZNF679 ZNF697 ZNF716 ZNF723 ZNF774 ZNF775 ZNF829 ZNF98 ZSCAN18 ZSCAN4

Column: 11033_2024_9703_MOESM1_ESM.xlsx-ZFP_genes_expression_vs_methyla-Unnamed_18
Genes (172): BCL11B BNC1 CASZ1 CTCFL E4F1 EGR2 EGR3 EGR4 GFI1 GFI1B GLIS1 GLIS3 HIVEP2 HIVEP3 INSM2 KLF11 KLF14 KLF2 PRDM12 PRDM16 PRDM5 PRDM6 SCRT1 SCRT2 SP5 SP6 TSHZ2 TSHZ3 WIZ ZBTB11 ZBTB16 ZBTB40 ZBTB43 ZBTB45 ZBTB46 ZBTB7C ZFHX3 ZFP64 ZFPM1 ZFTA ZHX3 ZIC5 ZIM2 ZKSCAN5 ZNF107 ZNF112 ZNF114 ZNF117 ZNF138 ZNF141 ZNF155 ZNF169 ZNF180 ZNF195 ZNF208 ZNF219 ZNF23 ZNF234 ZNF250 ZNF253 ZNF257 ZNF26 ZNF260 ZNF263 ZNF264 ZNF284 ZNF292 ZNF30 ZNF304 ZNF317 ZNF320 ZNF329 ZNF331 ZNF347 ZNF350 ZNF354A ZNF354C ZNF366 ZNF383 ZNF398 ZNF414 ZNF420 ZNF423 ZNF43 ZNF439 ZNF44 ZNF442 ZNF462 ZNF468 ZNF469 ZNF471 ZNF480 ZNF486 ZNF487 ZNF488 ZNF491 ZNF492 ZNF512B ZNF513 ZNF518B ZNF525 ZNF529 ZNF541 ZNF544 ZNF550 ZNF554 ZNF556 ZNF567 ZNF568 ZNF57 ZNF577 ZNF578 ZNF584 ZNF586 ZNF599 ZNF600 ZNF606 ZNF610 ZNF626 ZNF665 ZNF667 ZNF677 ZNF683 ZNF69 ZNF695 ZNF699 ZNF7 ZNF701 ZNF703 ZNF710 ZNF717 ZNF722 ZNF727 ZNF730 ZNF732 ZNF735 ZNF737 ZNF75A ZNF763 ZNF77 ZNF778 ZNF782 ZNF786 ZNF790 ZNF791 ZNF793 ZNF808 ZNF81 ZNF814 ZNF823 ZNF83 ZNF831 ZNF835 ZNF843 ZNF844 ZNF846 ZNF850 ZNF852 ZNF860 ZNF875 ZNF878 ZNF879 ZNF891 ZNF90 ZNF91 ZNF93 ZNF99 ZSCAN1 ZSCAN12 ZSCAN22 ZSCAN5B ZXDB

Column: 11033_2024_9703_MOESM1_ESM.xlsx-ZFP_genes_expression_vs_methyla-Unnamed_22
Genes (86): BNC1 CTCFL EGR2 EGR3 EGR4 GFI1B GLIS3 KLF11 KLF14 KLF2 PRDM12 PRDM5 SCRT1 SP5 WIZ ZBTB16 ZBTB45 ZKSCAN5 ZNF112 ZNF117 ZNF141 ZNF155 ZNF169 ZNF195 ZNF208 ZNF23 ZNF234 ZNF253 ZNF257 ZNF260 ZNF263 ZNF264 ZNF284 ZNF304 ZNF320 ZNF329 ZNF331 ZNF347 ZNF350 ZNF354A ZNF354C ZNF420 ZNF439 ZNF468 ZNF471 ZNF491 ZNF512B ZNF513 ZNF518B ZNF525 ZNF541 ZNF544 ZNF550 ZNF554 ZNF556 ZNF578 ZNF586 ZNF599 ZNF610 ZNF665 ZNF667 ZNF7 ZNF701 ZNF710 ZNF722 ZNF727 ZNF730 ZNF732 ZNF735 ZNF737 ZNF75A ZNF763 ZNF778 ZNF814 ZNF83 ZNF843 ZNF844 ZNF846 ZNF860 ZNF879 ZNF90 ZNF93 ZNF99 ZSCAN1 ZSCAN12 ZSCAN22

Column: 11033_2024_9703_MOESM1_ESM.xlsx-ZFP_genes_expression_vs_methyla-Unnamed_26
Genes (508): ADNP2 AEBP2 ANKZF1 ATMIN BCL11A BCL6 BCL6B CHAMP1 CTCF FEZF1 FIZ1 GLI1 GLI2 GLI3 GLIS2 GTF3A GZF1 HIC1 HINFP HIVEP1 IKZF2 IKZF3 IKZF4 IKZF5 JAZF1 KLF10 KLF12 KLF13 KLF17 KLF3 KLF4 KLF5 KLF6 KLF7 KLF8 KLF9 MAZ MECOM MYNN MZF1 NOAZFP OSR1 OSR2 OVOL1 OVOL2 OVOL3 PATZ1 PEG3 PLAG1 PLAGL1 PLAGL2 PRDM10 PRDM15 PRDM4 PRDM7 PRDM9 RBAK REPIN1 RLF RREB1 SALL1 SALL2 SALL3 SCAPER SNAI1 SNAI2 SNAI3 SP1 SP2 SP3 SP4 SP7 SP8 SP9 SUZ12 TRPS1 TSHZ1 VEZF1 WT1 YY1 YY2 ZBTB1 ZBTB10 ZBTB12 ZBTB14 ZBTB17 ZBTB18 ZBTB2 ZBTB20 ZBTB21 ZBTB22 ZBTB24 ZBTB25 ZBTB26 ZBTB3 ZBTB32 ZBTB33 ZBTB34 ZBTB35 ZBTB37 ZBTB38 ZBTB39 ZBTB4 ZBTB41 ZBTB42 ZBTB44 ZBTB47 ZBTB48 ZBTB49 ZBTB5 ZBTB6 ZBTB7A ZBTB7B ZBTB8A ZBTB8B ZBTB9 ZEB1 ZEB2 ZFAT ZFHX2 ZFHX4 ZFP1 ZFP14 ZFP28 ZFP3 ZFP30 ZFP37 ZFP41 ZFP42 ZFP57 ZFP69 ZFP69B ZFP82 ZFP90 ZFP91 ZFP92 ZFPM2 ZFX ZFY ZHX1 ZHX2 ZIC2 ZIC3 ZIK1 ZIM3 ZKSCAN1 ZKSCAN2 ZKSCAN3 ZKSCAN4 ZKSCAN8 ZNF10 ZNF100 ZNF101 ZNF106 ZNF12 ZNF121 ZNF124 ZNF132 ZNF133 ZNF134 ZNF136 ZNF14 ZNF140 ZNF142 ZNF143 ZNF146 ZNF148 ZNF154 ZNF157 ZNF16 ZNF160 ZNF165 ZNF17 ZNF174 ZNF175 ZNF177 ZNF18 ZNF181 ZNF182 ZNF184 ZNF189 ZNF19 ZNF197 ZNF2 ZNF20 ZNF200 ZNF202 ZNF205 ZNF207 ZNF211 ZNF212 ZNF214 ZNF215 ZNF217 ZNF22 ZNF221 ZNF222 ZNF224 ZNF225 ZNF226 ZNF227 ZNF229 ZNF230 ZNF233 ZNF235 ZNF236 ZNF239 ZNF24 ZNF248 ZNF25 ZNF251 ZNF254 ZNF256 ZNF266 ZNF267 ZNF268 ZNF273 ZNF274 ZNF275 ZNF276 ZNF277 ZNF28 ZNF280A ZNF280B ZNF280C ZNF280D ZNF281 ZNF282 ZNF283 ZNF285 ZNF286A ZNF287 ZNF296 ZNF3 ZNF300 ZNF302 ZNF311 ZNF316 ZNF318 ZNF319 ZNF32 ZNF322 ZNF324 ZNF324B ZNF326 ZNF333 ZNF334 ZNF335 ZNF337 ZNF33A ZNF33B ZNF34 ZNF341 ZNF343 ZNF345 ZNF35 ZNF354B ZNF358 ZNF362 ZNF367 ZNF37A ZNF382 ZNF384 ZNF391 ZNF394 ZNF395 ZNF396 ZNF397 ZNF404 ZNF407 ZNF408 ZNF41 ZNF410 ZNF416 ZNF417 ZNF419 ZNF425 ZNF426 ZNF428 ZNF429 ZNF430 ZNF431 ZNF432 ZNF433 ZNF436 ZNF438 ZNF440 ZNF441 ZNF443 ZNF445 ZNF446 ZNF449 ZNF45 ZNF451 ZNF460 ZNF461 ZNF470 ZNF473 ZNF474 ZNF479 ZNF48 ZNF483 ZNF484 ZNF485 ZNF490 ZNF493 ZNF496 ZNF497 ZNF500 ZNF501 ZNF502 ZNF503 ZNF506 ZNF507 ZNF510 ZNF511 ZNF512 ZNF516 ZNF517 ZNF518A ZNF519 ZNF524 ZNF526 ZNF527 ZNF528 ZNF530 ZNF532 ZNF540 ZNF543 ZNF546 ZNF547 ZNF548 ZNF549 ZNF551 ZNF552 ZNF555 ZNF557 ZNF558 ZNF559 ZNF561 ZNF562 ZNF563 ZNF564 ZNF565 ZNF566 ZNF569 ZNF570 ZNF571 ZNF572 ZNF573 ZNF576 ZNF579 ZNF580 ZNF582 ZNF583 ZNF585A ZNF585B ZNF587 ZNF587B ZNF589 ZNF592 ZNF593 ZNF594 ZNF595 ZNF596 ZNF597 ZNF598 ZNF605 ZNF607 ZNF608 ZNF609 ZNF611 ZNF613 ZNF614 ZNF615 ZNF616 ZNF618 ZNF619 ZNF620 ZNF621 ZNF623 ZNF625 ZNF627 ZNF628 ZNF629 ZNF639 ZNF641 ZNF644 ZNF646 ZNF649 ZNF652 ZNF653 ZNF654 ZNF655 ZNF658 ZNF66 ZNF660 ZNF664 ZNF668 ZNF669 ZNF670 ZNF671 ZNF672 ZNF674 ZNF675 ZNF676 ZNF678 ZNF680 ZNF681 ZNF682 ZNF684 ZNF687 ZNF688 ZNF689 ZNF691 ZNF692 ZNF696 ZNF70 ZNF700 ZNF704 ZNF705A ZNF705B ZNF705D ZNF705G ZNF707 ZNF708 ZNF709 ZNF71 ZNF711 ZNF713 ZNF714 ZNF718 ZNF721 ZNF724 ZNF726 ZNF728 ZNF729 ZNF736 ZNF74 ZNF740 ZNF746 ZNF747 ZNF749 ZNF75D ZNF76 ZNF761 ZNF764 ZNF765 ZNF766 ZNF768 ZNF770 ZNF771 ZNF772 ZNF773 ZNF776 ZNF777 ZNF780A ZNF780B ZNF783 ZNF784 ZNF785 ZNF787 ZNF789 ZNF79 ZNF792 ZNF799 ZNF8 ZNF80 ZNF800 ZNF804A ZNF804B ZNF805 ZNF813 ZNF816 ZNF821 ZNF827 ZNF836 ZNF837 ZNF84 ZNF841 ZNF845 ZNF85 ZNF853 ZNF862 ZNF865 ZNF880 ZNF883 ZNF888 ZNF892 ZNF92 ZSCAN10 ZSCAN16 ZSCAN2 ZSCAN20 ZSCAN21 ZSCAN23 ZSCAN25 ZSCAN26 ZSCAN29 ZSCAN30 ZSCAN31 ZSCAN32 ZSCAN5A ZSCAN5C ZSCAN9 ZUP1 ZXDA ZXDC

Column: 11033_2024_9703_MOESM1_ESM.xlsx-common_ZFPs-C2H2-ZNF_genes_commonly_appearing_as_DEGs_WT_vs_SETDB1_KO_cells_in_HAP1_and_293T_cells
Genes (264): ABCC2 ABTB3 ACSBG1 ACTL8 ADAMTSL5 ADORA1 ADPRHL1 AGMO ALDH1L1 ALDH3A1 AMIGO2 ANKRD1 ANPEP APOE AQP4 ARC ARFGEF3 ARHGAP20 ATF7IP AXL BNC1 C1orf226 C5 CACNA1B CALB1 CCBE1 CCR4 CELF2 CFAP74 CGREF1 CHRM3 CILP2 CLDN6 CNR1 CNTNAP2 COL3A1 COL4A3 COL4A4 COL5A2 COLGALT2 CPED1 CPM CRISPLD2 CROCC CSMD3 CT45A1 CT45A10 CTCFL CYP1A1 CYP1B1 DCT DDX25 DKK3 DMRT1 DMRTA1 DMRTA2 DNAH3 DPYSL3 EGFL6 EPCAM ERV3-1 ESRRB ETV7 EYA2 FAM131C FAM43B FAM50B FAT4 FMN1 FMO5 FOXC2 FRMD3 FTCD FUT9 FZD10 GADD45G GAS6 GBP2 GDF6 GJB7 GPM6A GPR156 GRIA2 GRIK2 GRM8 HMCN1 HSD17B8 HTR7 HTRA1 IKZF3 INSM1 IPCEF1 IRGM KCNC3 KLF8 KRT8 LAMA2 LCP1 LGSN LIG4 LRRC27 LRRC32 LRRC7 LYPD1 LZTS1 MAFA MAGEH1 MAL2 MAML2 MAP2 MEI4 MFAP2 MGAT5B MSL3B MYLK NAAA NAV2 NCAN NEFL NKX3-1 NLRP2 NOG NPTX2 NTRK2 NUDT19 NWD2 OR2B6 PARD3B PCDH11X PCDH19 PCDHA10 PCDHA11 PCDHA12 PCDHA7 PCDHAC2 PCDHB12 PCDHB15 PCDHB16 PCDHB3 PCDHB4 PCDHB5 PCDHB6 PCDHGA1 PCDHGA10 PCDHGA11 PCDHGA12 PCDHGA3 PCDHGA4 PCDHGB1 PCDHGB5 PCDHGB6 PCDHGB7 PDE4D PDE8B PDGFRA PLAC1 PODXL PPARGC1A PPP2R2C PRAME PREX1 PRODH PTGER3 PTPRZ1 RBMS3 RIN2 RUNDC3A SCN9A SDSL SERPINF1 SETDB1 SIRPA SLC1A1 SLC5A5 SLC6A16 SLC7A10 SLIT3 SLITRK3 SPATA20 SPOCK3 ST6GAL2 STAG3 STC1 SYCP2 SYNM TENM1 TEX14 TEX19 TFPI2 THBS1 TKTL1 TLX3 TNFRSF1B TNS1 TRHDE TSHZ3 TSPAN10 TSPAN7 TUNAR WDR72 WWC3 ZFR2 ZIK1 ZMAT1 ZNF117 ZNF141 ZNF208 ZNF221 ZNF257 ZNF268 ZNF283 ZNF320 ZNF347 ZNF354C ZNF385C ZNF404 ZNF416 ZNF433 ZNF439 ZNF440 ZNF442 ZNF470 ZNF471 ZNF486 ZNF491 ZNF518B ZNF525 ZNF536 ZNF540 ZNF556 ZNF559 ZNF560 ZNF568 ZNF578 ZNF583 ZNF586 ZNF594 ZNF606 ZNF610 ZNF626 ZNF667 ZNF676 ZNF677 ZNF679 ZNF69 ZNF701 ZNF727 ZNF728 ZNF729 ZNF735 ZNF763 ZNF780B ZNF804A ZNF814 ZNF844 ZNF85 ZNF878 ZNF880 ZNF90 ZNF93 ZNF98 ZNF99 ZSCAN18 ZSCAN5A
